Paper: PMC12474978
Gene lists read by software from the paper's tables and supplementary files (Rummagene). Names were converted to human gene symbols, whatever the organism studied; row order is not kept.

Column: 41467_2025_63461_MOESM4_ESM.csv--Table_S5_Number_of_patients_in_GENIE_v14-public_with_each_gene_sequenced
Genes (115): RNF43 TERT IRS2 ESR1 PBRM1 GLI1 SPEN TSC2 BRCA1 KDM6A RBM10 POLD1 EP300 CREBBP POLE ATM FAT1 FGFR3 PREX2 NOTCH4 KEAP1 TET2 FLT3 BCOR RET KDM5A KMT2D PTPRT EPHA3 JAK2 KRAS RB1 ERBB3 PIK3CA SLX4 MET SMAD4 MED12 RPTOR ARID2 NSD1 ATRX GRIN2A DNMT3A GATA3 ALK STK11 FGFR2 BAP1 ARID1A CIC NOTCH1 SETD2 FBXW7 PDGFRB NTRK1 NFE2L2 APC MAP3K1 ERBB2 CDH1 KMT2A PTPRD ABL1 FLT1 NF1 DOT1L NRAS FANCA TSC1 CTNNB1 NOTCH3 ATR PDGFRA AR CDKN2A ZFHX3 ERBB4 KMT2B SMARCA4 ASXL1 TP53 TET1 PTEN CARD11 MTOR IDH1 ROS1 NOTCH2 IGF1R ARID1B CUX1 BRCA2 KDR KIT PRKDC SF3B1 MGA PIK3R1 RUNX1 BRAF LRP1B STAG2 CDK12 SETBP1 FLT4 EGFR EPHA5 KMT2C BRD4 DICER1 MSH6 NTRK3 PTCH1 JAK3

Column: 41467_2025_63461_MOESM5_ESM.csv--Unnamed_3
Genes (17): FGFR2 RAF1 MET CBL RASA1 ERBB3 MAP2K1 NRAS EGFR KIT RIT1 ERRFI1 ERBB2 KRAS NF1 BRAF JAK2

Column: 41467_2025_63461_MOESM5_ESM.csv--Unnamed_6
Genes (20): RIT1 ERBB3 KRAS RAF1 ERBB2 ARAF PTPN11 RASA1 MAP2K1 JAK2 PDGFRA CBL BRAF KIT NRAS SPRED1 NF1 MET EGFR FGFR2

Column: 41467_2025_63461_MOESM7_ESM.xlsx-Fig_1A-Figure_1A_Frequency_of_known_oncogenic_mutations_and_VUSs_in_commonly_altered_oncogenes_and_tumor_suppressor_genes_in_GENIE_as_annotated_by_OncoKB
Genes (117): ARID2 SMAD4 AR MAP3K1 SETBP1 SETD2 PIK3R1 IDH1 MSH6 TSC2 NOTCH4 EPHA3 PBRM1 ERBB3 NOTCH3 DOT1L RPTOR TET1 SLX4 GLI1 NSD1 CIC PREX2 FLT4 FLT1 TSC1 EGFR CREBBP RNF43 FANCA BCOR CUX1 PTEN ERBB2 CDK12 TET2 RB1 CTNNB1 POLD1 MTOR SPTA1 IGF1R FBXW7 FGFR2 STK11 KDM6A STAG2 KIT ARID1A NF1 LRRC14 PIK3CA KMT2D BRD4 JAK2 APC RET BAP1 KEAP1 PRKDC KMT2A GRIN2A MET ATRX DICER1 NTRK3 CARD11 ESR1 KDR DNMT3A ALK IRS2 FLT3 LRP1B GATA3 ABL1 ROS1 NFE2L2 TERT KMT2B NOTCH1 CDH1 KRAS PTCH1 SF3B1 BRCA2 ASXL1 BRCA1 BRAF EPHA5 PDGFRB ATM NRAS SMARCA4 ZFHX3 ERBB4 FGFR3 RBM10 RUNX1 PTPRD MGA SPEN KDM5A POLE EP300 PDGFRA JAK3 FAT1 TP53 ATR KMT2C NOTCH2 CDKN2A ARID1B NTRK1 MED12 PTPRT

Column: 41467_2025_63461_MOESM7_ESM.xlsx-Fig_2A-Unnamed_11
Genes (546): IDH2 VEGFA WT1 CNOT3 HOXB13 PDCD1 APC RPL10 MITF CDC42 ERCC2 AGTR2 RET FOXA1 TRAF2 VTCN1 RAC1 RAD21 TNFAIP3 GATA3 HRAS PDGFRA RRAS2 PTPN1 FBXW7 POLD1 EXO1 TCF7L2 RASA1 ATP6AP1 TEK EZH1 STK11 BMPR1A CYP17A1 CDH1 IKZF1 XPA IKZF2 SERPINB3 BRCC3 ITK DCLRE1C VHL ARID1A CBL ABL2 NOTCH1 DDR2 KDR DDX3X POLB MTOR AURKA PTK2 FRS2 TP53BP1 APLNR RECQL ARID5B IGF2R PGR NT5C2 RIT1 SLC25A13 IRS1 CDK9 ACVR1 TNFRSF14 PTPN11 PLK2 EED CALR MSH6 GRIN2A CXCR4 RAD51 DAXX ERCC4 EME1 TRAF3 TGFBR1 PRPF8 SMC1A REL RELA MLLT1 RUNX1 EPHB1 MAPK8 CDK2 CSF1R FHIT PBX1 TFE3 EPCAM ROS1 FAS GNB1 MPL SH2D1A INPPL1 RARA PMS2 CAMK1 CDK6 MBD1 CYLD NCOR2 SUFU U2AF1 BCL2L2 IDH1 CREB1 FANCM RPS6KB1 KMT2D NFE2L2 GID4 PML CFTR SF3B1 FANCI PLCG1 ATP8B1 XRCC5 DNMT1 KSR2 NTRK2 MLH1 CBFB XRCC2 FOXO3 RAF1 PAXIP1 PNKP BARD1 GEN1 MTAP NT5E CDK1 EDNRB PIK3C3 HDAC4 DPYD ERCC1 KLF5 HDAC2 KCNIP1 SDHD NTRK3 DKC1 PRSS1 ABCB11 DDR1 INHBA RPL5 FGFR1 DROSHA MAP2K2 EPHB4 STAT5A MSH2 PAX5 MYH9 RPL26 YAP1 CD274 KIF5B SMARCA2 PTCH1 NSD1 TRIM28 SESN2 HMBS EGR1 MUS81 RAC2 ASH2L MAPK1 TERT RAD51C INSR PDPK1 RXRA ATP6V1B2 BUB1B GNAS HSP90AB1 SLC26A3 RAB35 RNF2 MDM2 GNAQ MCM2 SRSF2 RNF8 DNAJB1 MAP3K5 GLI1 U2AF2 ETV4 MAP2K1 TET1 BCR AKT2 PRKAR1A FOSB SMARCA4 AR ATRX QKI CHEK1 ESR1 RHOT1 KIT ETV6 HLA-A AGO2 POT1 KMT2A IFIT1 RHOA KDM5C NUMA1 PHIP FOS BIRC6 FBXO11 DCUN1D1 GALNT12 TSHR FGF2 POLQ PRKCQ HSP90AA1 CDK12 PRKACA PPP2R2A PRKDC ETV1 JAK3 MALT1 CHD1 NEIL1 ACVRL1 SDHB NUP93 TBX3 KRAS EGLN1 DDB1 NOTCH2 ETV5 SRP72 CTCF KAT6A LIG4 HLA-C MAX TFRC ALB AXIN1 PHF6 PIK3R1 SF1 JUN FGFR2 BCL2 SOS1 CACNA1E IRF4 FGF1 PIK3CA PTPN22 PARP2 POLE SOX9 LCK IGF1R PBRM1 DDB2 RNASEL PRKCI FGFR4 DNMT3A BRCA2 CASR RICTOR XIAP JAK2 FUS ALK AKT1 NOTCH3 LYN NIPBL FANCL NTHL1 SOX2 SBDS SLFN11 OGG1 EXT1 PIM1 SPRTN EPHA7 PIK3CG FANCG PALB2 PARP3 SHH CSNK1A1 HNRNPK MEN1 EPHA3 XPC POLR2A MAD2L2 FOXO1 XRCC4 SMAD4 SETD6 USP7 MET RPTOR RUNX1T1 AIP CYSLTR2 BCL2A1 EP300 PIK3CD SDHA JAK1 CRBN PTPRB RHEB XRCC1 ELANE CDK4 SMARCB1 PMS1 PRKCH DNMT3B USP8 DDX41 XRCC6 ERCC5 CD22 CIC FLT1 BCL2L1 RRAGC IGF2BP3 MMP2 CHEK2 MAP3K9 TET2 NEIL3 RYR2 CHD4 TRIM24 ZNRF3 HNF1A NTRK1 RAD51D SRP19 ERBB4 SOX11 CDK5 CDK8 SPRED1 FANCC EBF1 ABCB1 BIRC3 EPAS1 ERF WRN FN1 SOX17 KDM6A SUZ12 BRD3 SETD2 ABL1 GRM3 PRSS8 STAG1 BTK SPEN UBE2T IL10 FOXL2 KMT2C ABCB4 DOT1L YWHAE UBR5 TOP1 FGFR3 TOP2A FLT3 AXL SYK IL2RB EGFR PARP1 GSK3B NF1 EXT2 HLA-B SAMHD1 SETDB1 SMC3 ERCC3 CENPA HTRA1 SQSTM1 KMT2B HERC2 KLF4 GSTP1 CREBBP CYP2C19 BAP1 AURKC SRC UROD NF2 MCM7 G6PD MGAM FDPS CDKN1A DHX15 MERTK MAPK3 KAT6B FLI1 KCNQ1 CASP8 PPARG BCL6 MCM5 RAD52 RRAS ZNF217 SPOP APOBEC3G EIF1AX BRD4 PAK1 RPA1 FANCD2 HGF SMAD3 TP63 XPO1 ERCC6 DICER1 TAF1 LMO2 BRCA1 TMPRSS2 MDC1 ETS1 MAGI1 TEX12 STAG2 HSPA5 SMAD2 MAP3K7 CTNNB1 KDM6B B2M PDK1 TAL1 MAP2K4 NLRP1 DMC1 PCBP1 DIS3 ERBB2 MLLT3 TGFBR2 KDM5A BCL9 POLH MDM4 UPF1 FGF23 EZH2 CYP19A1 IPMK MST1R FAN1 PPP2R1A TYK2 HDAC1 CARM1 BLM CYP2D6 STAT6 ERG BCL2L11 FYN PTP4A1 TDG SYT1 PAK3 DTX1 FUBP1 TOPBP1 USP28 TBXT STAT3 RANBP2 TLR4 MCM6 BRAF SERPINA1 NRAS NUDT15 MBD4 SGK1 PTK2B CBLB MSH3 KEAP1 AURKB ESR2 EPHA2 ARHGAP35 MCL1 SMO FH ZBTB7A ATM RB1 EIF4E SDHC DIS3L2 MCM8 PRKCA TP53

Column: 41467_2025_63461_MOESM7_ESM.xlsx-Fig_S8B-Unnamed_11
Genes (246): PAK1 MPL HLA-A ABL1 IDH2 SMO FBXW7 KRAS MTAP SMAD4 KEAP1 MAP2K1 DNAJB1 SDHA TP53 WT1 DNMT1 CARM1 CALR STK11 KMT2C BIRC3 MAP2K2 PIK3CD JAK1 SMAD3 RAD51 MLH1 TERT ERF RIT1 STAG2 XRCC2 PPP2R1A PTP4A1 PLK2 ETV6 CREBBP JUN MET PTPN11 DDR2 AGO2 POT1 ARID1A CBFB SH2D1A AURKA FOXA1 RXRA FOXO1 EZH2 JAK3 SF3B1 CXCR4 KMT2A KIT BRD4 RAD51C MST1R STAT5A FLT1 MAPK1 SETD2 ERBB4 KMT2D RAB35 CDK8 FLT3 CTCF JAK2 EIF1AX TGFBR1 EPAS1 MAP2K4 RPTOR FYN MALT1 ERCC3 SETDB1 VHL SRC SDHB FGFR2 MAD2L2 PIK3CG RET EED RRAS BAP1 HOXB13 AKT2 DAXX APLNR KMT2B EPCAM SUZ12 RHOA TBX3 MITF GNB1 MSH6 DNMT3B NTRK1 MSH2 XPO1 EPHA3 EGFR ROS1 ACVR1 FH PAX5 CENPA ATM HRAS NSD1 KLF4 DROSHA MCL1 CSF1R GATA3 ESR1 EP300 NOTCH1 CDK4 SOS1 ERBB2 DCUN1D1 NF2 PRKCI NTRK2 HGF PTCH1 NOTCH2 SMARCA2 SERPINB3 SMARCB1 MAPK3 NFE2L2 GRIN2A SDHD CYP19A1 BCL2L1 SMARCA4 RARA IKZF1 INPPL1 BLM PDCD1 GNAQ PALB2 EZH1 TCF3 AR GLI1 MAX XIAP EPHB1 KDM6A CDC42 CHEK2 SMAD2 FOXL2 POLE CTNNB1 KDM5C SMYD3 SUFU PIK3R1 MDC1 DNMT3A DOT1L STAT3 BRCA1 RASA1 MTOR RRAS2 ALK TEK PPARG GSK3B PIM1 PGR ERCC2 CIC RB1 AKT1 RAF1 INSR TSHR PIK3C3 LYN CHEK1 SYK SOX2 NTHL1 KDR DIS3 PDGFRA POLD1 UPF1 KDM5A EPHA7 INHBA CBL ERG SPRTN FGFR4 MUTYH TOP1 SRSF2 PIK3CA HNF1A RECQL CD274 MEN1 FGFR3 PARP1 BCL6 IGF1R NF1 RRAGC DICER1 IDH1 ATRX NTRK3 CDK6 ARHGAP35 GNAS RAC1 RAD52 YAP1 BRCA2 RHEB BTK BCL2 IRF4 PBRM1 SPOP TET2 APC NOTCH3 RICTOR BRAF NRAS MDM4

Column: 41467_2025_63461_MOESM7_ESM.xlsx-Fig_S10A-Unnamed_7; 41467_2025_63461_MOESM7_ESM.xlsx-Fig_S10B-Unnamed_7
Genes (56): CUL3 FGFR1 INSRR BRAF ABL1 MAPK1 RAF1 FGFR4 ERBB4 NTRK2 KRAS FGFR3 RAC1 MET RASA1 ERRFI1 NRAS ERF NTRK1 KIT JAK2 KEAP1 ARAF IRS1 FGFR2 RIT1 MAP2K1 SHOC2 PDGFRA ARHGAP35 ATM MDM4 SOS1 ALK ROS1 FLT3 NTRK3 SPRED1 INSR CBL RET HRAS NFE2L2 MAP2K2 ERBB3 IRS2 NF1 ERBB2 MAPK3 PTPN11 PDGFRB TP53 IGF1R CHEK2 MDM2 EGFR

Column: 41467_2025_63461_MOESM7_ESM.xlsx-Fig_S16C-Figure_S16C_True_positive_rates_TPR_of_BoostDM_and_CHASMplus_over_all_genes
Genes (218): MED12 POLE JAK2 BCL2 SOCS1 HNF1A NSD2 RPS6KA4 FGFR3 BARD1 NUP93 SMAD2 KRAS MAX DOT1L ESR1 NF2 MTOR TP63 RRAS EPAS1 RAC1 MEN1 CARD11 IL7R MAPK1 CTCF SUZ12 ERBB4 CREBBP MSH2 ERCC2 PPP6C SETD2 BRAF CTNNB1 PRKCI JAK3 PIK3CA BRIP1 CDKN1B PALB2 GNB1 ARHGAP35 IRF4 PIK3CD GATA3 MAP2K4 EP300 KEAP1 CDK4 JAK1 FOXP1 AGO2 CBL MYC RB1 FANCA WHR1 LZTR1 BRCA1 MYD88 USP8 FGFR2 ERBB2 U2AF1 SMO FOXO1 POT1 DNMT3A ARID1A STK11 ETNK1 ARID2 BAP1 FOXA1 KMT2C KNSTRN PTEN HRAS RET KDM5C CDK12 FOXL2 FBXW7 KMT2D RPTOR ARAF VHL TSC2 PIK3CB ELF3 TGFBR1 MAP2K2 H3-3A NTRK1 IGF1R BCL6 AR SF3B1 ABL1 PIM1 PREX2 MET RHOA EPHB1 DIS3 TGFBR2 ERCC4 PLCG2 SOX9 FUBP1 FAT1 FLT3 NCOA3 RNF43 ETV6 NFE2L2 NRAS RAF1 SH2D1A CDKN2A KIT POLD1 ATP6V1B2 EGFR KLF4 RAD51C B2M BRCA2 FGFR4 SPOP NF1 IRF8 PIK3R1 RRAS2 DDX3X INPPL1 EIF1AX PRPF8 KDR TNFRSF14 ALK ROS1 SMARCB1 GNA11 MAP3K1 XPO1 MLH1 NT5C2 DDR2 PIK3R2 TET2 SMAD3 CIC AKT1 ERRFI1 CCND3 SMAD4 STAT3 KLF5 SOS1 FGFR1 PRDM14 SDHB GRIN2A DNMT1 EPHA7 ATM ERBB3 SH2B3 SMARCA4 IDH1 PTPRD CHEK2 ACVR1 RIT1 TSC1 TP53 BCL10 PAK5 PTPN11 PDGFRB AKT2 MAP2K1 PTPRT SDHA GNAQ SRSF2 FH IDH2 MYCN GATA2 RHEB PMS2 CUL3 CCND1 MPL ID3 MSH6 NOTCH1 BCL2L11 PPP2R1A DICER1 SETBP1 YAP1 GNAS APC WT1 H3C2 CDKN2B DTX1 PAX5 H1-2 CDH1 BTK PDGFRA TRAF7
